Paper: PMC13658024
Gene lists read by software from the paper's tables and supplementary files (Rummagene). Names were converted to human gene symbols, whatever the organism studied; row order is not kept.

Column: 41435_2026_406_MOESM2_ESM.docx-0-Supplementary_Table_1A_Gene_list_of_Human_Immunology_v2_panel
Genes (558): ABCB1, ABL1, ADA, AHR, AICDA, AIRE, APP, ARG1, ARG2, ARHGDIB, ATG10, ATG12, ATG16L1, ATG5, ATG7, ATM, B2M, B3GAT1, BATF, BATF3, BAX, BCAP31, BCL10, BCL2, BCL2L11, BCL3, BCL6, BID, BLNK, BST1, BST2, BTK, BTLA, C1QA, C1QB, C1QBP, C1R, C1S, C2, C3, C4BPA, C5, C6, C7, C8A, C8B, C8G, C9, CAMP, CARD9, CASP1, CASP10, CASP2, CASP3, CASP8, CCL11, CCL13, CCL15, CCL16, CCL18, CCL19, CCL2, CCL20, CCL22, CCL23, CCL24, CCL26, CCL3, CCL4, CCL5, CCL7, CCL8, CCND3, CCR1, CCR10, CCR2, CCR5, CCR6, CCR7, CCR8, CCRL2, CD14, CD160, CD163, CD164, CD19, CD1A, CD1D, CD2, CD209, CD22, CD24, CD244, CD247, CD27, CD274, CD276, CD28, CD34, CD36, CD3D, CD3E, CD4, CD40, CD40LG, CD44, CD46, CD48, CD5, CD53, CD55, CD58, CD59, CD6, CD7, CD70, CD74, CD79A, CD79B, CD80, CD81, CD82, CD83, CD86, CD8A, CD8B, CD9, CD96, CD99, CDH5, CDKN1A, CEACAM1, CEACAM6, CEACAM8, CEBPB, CFB, CFD, CFH, CFI, CFP, CHUK, CIITA, CISH, CLEC4A, CLEC4E, CLEC5A, CLEC6A, CLEC7A, CLU, CMKLR1, CR1, CR2, CRADD, CSF1, CSF1R, CSF2, CSF2RB, CSF3R, CTNNB1, CTSC, CTSG, CTSS, CUL9, CX3CL1, CX3CR1, CXCL1, CXCL10, CXCL11, CXCL12, CXCL13, CXCL2, CXCL8, CXCL9, CXCR1, CXCR2, CXCR3, CXCR4, CXCR6, CYBB, DEFB1, DEFB103A, DEFB103B, DEFB4A, DPP4, DUSP4, EBI3, EDNRB, EGR1, EGR2, ELP1, ENTPD1, EOMES, ETS1, FADD, FAS, FCAR, FCER1A, FCER1G, FCGR2A, FCGR2B, FCGRT, FKBP5, FN1, FOXP3, FYN, GATA3, GBP1, GBP5, GFI1, GNLY, GP1BB, GPI, GPR183, GZMA, GZMB, GZMK, HAMP, HAVCR2, HFE, HLA-A, HLA-B, HLA-C, HLA-DMA, HLA-DMB, HLA-DOB, HLA-DPA1, HLA-DPB1, HLA-DQA1, HLA-DQB1, HLA-DRA, HLA-DRB1, HLA-DRB3, HRAS, ICAM1, ICAM2, ICAM3, ICAM4, ICAM5, ICOS, ICOSLG, IDO1, IFI16, IFI35, IFIH1, IFIT2, IFITM1, IFNA2, IFNAR1, IFNAR2, IFNB1, IFNG, IFNGR1, IFNL1, IFNL2, IGF2R, IKBKB, IKBKE, IKBKG, IKZF1, IKZF2, IKZF3, IL10, IL10RA, IL11RA, IL12A, IL12B, IL12RB1, IL13, IL13RA1, IL15, IL16, IL17A, IL17B, IL17F, IL18, IL18R1, IL18RAP, IL19, IL1A, IL1B, IL1R1, IL1R2, IL1RAP, IL1RN, IL2, IL20, IL21, IL21R, IL22, IL22RA2, IL23A, IL23R, IL26, IL27, IL2RA, IL2RB, IL2RG, IL3, IL32, IL33R, IL36R, IL4, IL4R, IL5, IL6, IL6R, IL6ST, IL7, IL7R, IL9, ILF3, IRAK1, IRAK2, IRAK3, IRAK4, IRF1, IRF3, IRF4, IRF5, IRF7, IRF8, IRGM, ITGA2B, ITGA4, ITGA5, ITGA6, ITGAE, ITGAL, ITGAM, ITGAX, ITGB1, ITGB2, ITLN1, ITLN2, JAK1, JAK2, JAK3, KCNJ2, KIR3DL1, KIR3DL2, KIR3DL3, KIT, KLRB1, KLRC1, KLRC2, KLRC3, KLRC4, KLRD1, KLRF1, KLRF2, KLRG1, KLRG2, KLRK1, LAG3, LAIR1, LAMP3, LCK, LCP2, LEF1, LGALS3, LIF, LILRA1, LILRA2, LILRA3, LILRA4, LILRA5, LILRA6, LILRB1, LILRB2, LILRB3, LILRB4, LILRB5, LITAF, LTA, LTB4R, LTB4R2, LTBR, LTF, LY96, MAF, MALT1, MAP4K1, MAP4K2, MAP4K4, MAPK1, MAPK11, MAPK14, MAPKAPK2, MARCO, MASP1, MASP2, MBL2, MBP, MCL1, MIF, MME, MR1, MRC1, MS4A1, MSR1, MUC1, MX1, MYD88, NCAM1, NCF4, NCR1, NFATC1, NFATC2, NFATC3, NFIL3, NFKB1, NFKB2, NFKBIA, NFKBIZ, NLRP3, NOD1, NOD2, NOS2, NOTCH1, NOTCH2, NT5E, PAX5, PDCD1, PDCD1LG2, PDCD2, PDGFB, PDGFRB, PECAM1, PIGR, PLA2G2A, PLA2G2E, PLAAT4, PLAU, PLAUR, PML, POLR1G, POU2F2, PPARG, PPBP, PRDM1, PRF1, PRKCD, PSMB10, PSMB5, PSMB7, PSMB8, PSMB9, PSMC2, PSMD7, PTAFR, PTGER4, PTGS2, PTK2, PTPN2, PTPN22, PTPN6, PYCARD, RAF1, RAG1, RAG2, RELA, RELB, RORC, RTRAF, RUNX1, S100A8, S100A9, S1PR1, SELE, SELL, SELPLG, SERPING1, SH2D1A, SIGIRR, SKI, SLAMF1, SLAMF6, SLAMF7, SLC2A1, SMAD3, SMAD5, SOCS1, SOCS3, SPP1, SRC, STAT1, STAT2, STAT3, STAT4, STAT5A, STAT5B, STAT6, STING1, SYK, TAGAP, TAL1, TAP1, TAP2, TAPBP, TBK1, TBX21, TCF4, TCF7, TFRC, TGFB1, TGFBI, TGFBR1, TGFBR2, THY1, TICAM1, TIGIT, TIRAP, TLR1, TLR2, TLR3, TLR4, TLR5, TLR7, TLR8, TLR9, TNF, TNFAIP3, TNFAIP6, TNFRSF10C, TNFRSF11A, TNFRSF13B, TNFRSF13C, TNFRSF14, TNFRSF17, TNFRSF1B, TNFRSF4, TNFRSF8, TNFRSF9, TNFSF10, TNFSF11, TNFSF12, TNFSF13B, TNFSF15, TNFSF4, TNFSF8, TOLLIP, TP53, TRAF1, TRAF2, TRAF3, TRAF4, TRAF5, TRAF6, TYK2, UBE2L3, VCAM1, VTN, XBP1, XCL1, XCR1, ZAP70, ZBTB16, ZEB1

Column: 41435_2026_406_MOESM2_ESM.docx-2-Supplementary_Table_1C_Differentially_expressed_genes_between_brisk_and_non-brisk_TIL_groups
Genes (66): BCL6, C1QA, C1QB, C7, CCL19, CCL20, CCND3, CCR7, CD19, CD36, CD3D, CD48, CD53, CD70, CD74, CD79A, CIITA, CRADD, CSF2RB, CSF3R, CXCL1, CXCL8, CXCR2, CXCR4, CYBB, GPI, GZMA, HLA-A, HLA-B, HLA-C, HLA-DMB, HLA-DPA1, HLA-DPB1, HLA-DRA, IL10RA, IL1B, IL1R2, IL1RN, IL7R, IRF1, IRF8, ITGAL, ITGB2, LCP2, LITAF, MAP4K1, MS4A1, NCF4, NFATC2, PLAAT4, PRF1, PSMB10, PSMB9, PTPN6, PTPRC, SELL, SERPING1, SLAMF7, TAGAP, TAP1, TCF7, TLR1, TNFRSF17, TNFRSF1B, UBE2L3, ZAP70

Column: 41435_2026_406_MOESM2_ESM.docx-4-Supplementary_Table_1E_Differentially_expressed_genes_in_TCGA_cohort
Genes (110): ARG1, BCAP31, BST2, BTLA, C3, CCL18, CCL4, CCR2, CCR5, CD163, CD19, CD2, CD247, CD27, CD274, CD3D, CD3E, CD48, CD5, CD53, CD7, CD79A, CD80, CD81, CD8A, CD8B, CD96, CD99, CDKN1A, CEACAM1, CEACAM6, CFB, CLEC7A, CXCL1, CXCL10, CXCL11, CXCL13, CXCL9, CXCR3, CXCR6, CYBB, DUSP4, FADD, GBP1, GBP5, GPI, GZMA, GZMK, HFE, HLA-DOB, ICAM3, IDO1, IFNG, IGF2R, IKZF1, IKZF3, IL10RA, IL15, IL18RAP, IL21R, IL2RA, IL2RB, IL36R, IL7R, IRF1, IRF4, IRF8, ITGAL, KIT, KLRD1, KLRG2, LAG3, LCK, LGALS3, LILRB1, LTA, LTBR, MASP1, MBP, MS4A1, MSR1, NOS2, PDCD1, PDCD1LG2, PRF1, PRKCD, PSMB7, PSMB9, PTPN22, PTPRC, PYCARD, SELL, SH2D1A, SLAMF1, SLAMF6, SLC2A1, SRC, STAT4, TAGAP, TBX21, TIGIT, TLR3, TLR7, TLR8, TNFRSF10C, TNFRSF17, TNFRSF9, TOLLIP, XCL1, ZAP70

Column: 41435_2026_406_MOESM2_ESM.docx-6-Supplementary_Table_1G_Differentially_expressed_genes_in_TILs_brisk_cohort_comparing_responders_and_non-responders
Genes (37): AIRE, ARG1, ATM, BID, C5, CARD9, CCL26, CD24, CEACAM6, CFI, CLU, CSF2, DEFB103A, ENTPD1, GATA3, ICOSLG, IFIT2, IKBKE, IL12A, IL18, IRF4, KIR3DL2, KLRG2, LAMP3, MAPK11, MAPKAPK2, MBP, MYD88, NT5E, PPARG, PRDM1, S1PR1, SPP1, TNFRSF11A, TNFRSF4, TRAF5, ZEB1

Column: 41435_2026_406_MOESM2_ESM.docx-7-Supplementary_Table_1H_Differentially_expressed_genes_in_TILs_non-brisk_cohort_comparing_responders_and_non-responders
Genes (29): BCL3, C5, CFI, CFP, CLEC5A, CXCR1, DEFB1, FN1, ICAM4, IKBKB, IKZF2, IL13RA1, IL1RAP, IL26, IRGM, ITGA5, ITLN1, KLRC3, KLRC4, MAP4K2, MUC1, NCR1, PAX5, SPP1, TCF4, TGFBI, TNFSF11, TRAF1, ZEB1

Column: 41435_2026_406_MOESM2_ESM.docx-15-Supplementary_Table_1P_Association_of_gene_expression_and_survival_endpoints_in_TILs_brisk_cohort
Genes (34): AIRE, ARG1, ATM, BID, C5, CARD9, CD24, CFI, CLU, CSF2, DEFB103A, ENTPD1, GATA3, ICOSLG, IFIT2, IKBKE, IL12A, IL18, IRF4, KIR3DL2, KLRG2, MAPK11, MAPKAPK2, MBP, MYD88, NT5E, PPARG, PRDM1, S1PR1, SPP1, TNFRSF11A, TNFRSF4, TRAF5, ZEB1

Column: 41435_2026_406_MOESM2_ESM.docx-16-Supplementary_Table_1Q_Association_of_gene_expression_and_survival_endpoints_in_TILs_non-brisk_cohort
Genes (31): BCL3, C5, CFI, CFP, CLEC5A, CXCR1, DEFB1, FN1, HLA-DQB1, HLA-DRB1, ICAM4, IKBKB, IKZF2, IL13RA1, IL1RAP, IL26, IRGM, ITGA5, ITLN1, KLRC3, KLRC4, MAP4K2, MUC1, NCR1, PAX5, SPP1, TCF4, TGFBI, TNFSF11, TRAF1, ZEB1
